Paper: PMC7237663 (part 5 of 6)
Gene lists read by software from the paper's tables and supplementary files (Rummagene). Names were converted to human gene symbols, whatever the organism studied; row order is not kept.

Column: 41467_2020_16239_MOESM7_ESM.xlsx-25_FigS6f-gene
Genes (1968): CCDC85B, TNFSF10, NOTCH3, ACAP2, DDX21, TRIM2, ARFGEF3, CTNNA1, EHD2, ABCC3, MYDGF, AKAP1, ID4, MCRIP2, NRG1, ATP5MC1, VAMP8, CPE, HDAC2, COX6B1, KLK11, NBEA, HES1, CLMP, ETHE1, DBI, C11orf96, MANF, PDZK1IP1, PDAP1, FABP5, NHERF2, CYP4B1, RAB34, HSPB1, LYPD3, UQCRQ, MIF, NOB1, FRZB, MSN, SLC26A4, NACA, CITED4, HSP90AB1, AGL, ARRDC3, TTC9, CD24, OAT, CXCL8, LRRC26, MGP, DNAJB9, MCC, ATP1B1, NDUFAF4, ST13, SCCPDH, UCP2, LYZ, PGLS, SLC25A5, SNRNP200, VTCN1, MYOF, TMEM40, GSN, TP63, PRDX1, IRX2, DUSP5, SDHD, GPRC5A, COX5A, HNRNPDL, WNK2, MACC1, SPARC, GPX2, FBLN1, PRNP, PRR15, CCDC107, GSTA2, ABI1, NPDC1, SMOC2, MUC1, PHLDA3, CD14, ALOX15, RABAC1, APOD, LY6D, RUSC1, BEX4, NTRK2, TXN, SNRPB, PFDN5, RSL1D1, STK17A, TNS4, BBLN, TMEM214, HMGCS1, TMEM237, MAP1B, CRIP2, IGFBP7, FOSL1, PPP1CC, ANXA3, CLSTN1, SLC39A7, LEMD1, SH3BGRL3, NT5C, LAMB1, CRTAP, FKBP1A, PDPN, CA12, STEAP4, LLGL2, HLA-DRB1, EEF1A1, MYO5B, CORO1C, SVIP, ITM2A, CD9, UQCRB, KLF3, PGCKA1, ATP2B4, NUDT8, KRT13, TUBB6, CPD, HLA-DRA, COMMD6, ABLIM1, GPCPD1, ANKRD36B, STAC2, TMEM213, FZD6, ENDOG, SOWAHC, CREB3L2, IFITM10, DLK2, SLC2A10, RRAGD, IFI27, PTBP3, AP2S1, HES6, ANKH, H1-10, TMC6, RCC2, SLC67A1, FGFR1, LRRC59, SERTAD1, SLC31A1, NDFIP2, FAM133B, ALOX5, POMP, DBNL, APCDD1, CHST6, TCEAL9, PMP22, SEMA5A, PKP1, DDR2, JAM3, SLC39A1, COX7A2L, SMAP2, EIF3F, HOXB2, ARL4D, ATP5MC2, AFG3L2, SORBS2, CDH1, TFAP2C, EIF1B, SORD, CLCA4, ID3, RASEF, POLR2H, ACTB, PPM1G, PTGES2, RANBP1, PDGFA, HSPG2, SERPINB1, SSR4, RHOV, TLN1, COX17, ARHGDIA, TGFB1I1, P4HB, TCIM, CNN3, SEC11C, PPP1R12A, AGR2, PLEKHG3, APRT, GSTO1, HIPK2, RNF24, KDELR2, APEX1, FAT1, SELENOP, CSNK1E, STMN1, HLA-DRB5, CAPN1, DAPP1, SERPINB11, MMP2, HLA-DQB1, ALDOA, FAM3B, PHB1, RAB5IF, PLXNB2, ACP5, JUP, DENND2C, TMEM45A, TMEM45B, ATP5MK, B3GNT7, LSM2, MARCKS, SCD, UBALD2, TJP3, VSIG2, BPIFA1, CLEC2B, PPP4C, TRIM28, LDLRAP1, MGST2, DNMT1, GGT6, EIF2S2, CSK, EPAS1, EEA1, ENPP3, F11R, HMGCR, ATP5MJ, MYC, COXFA4, IRX1, TENT5C, DUOX1, RNASEH2B, TXNL4A, IL32, IRAK3, ALYREF, PLEKHJ1, BEX2, CD44, NDUFS2, SEPTIN10, LGALS9, HRCT1, COL4A1, IGBP1, FKBP2, SQSTM1, NPNT, EIF4H, SEC61G, SEC61B, LYPD2, CSTB, ANXA8, PSMB7, DUSP1, DUSP8, ERN2, COA3, ARHGAP24, VPS13D, TMOD3, MAGED1, TMEM63A, ATF4, PFKP, CARD19, LRATD1, SAA1, KCNK1, HLA-DQA1, EPCAM, KLF7, YBX3, B4GALT4, LPIN1, CDC42EP3, PTMA, UQCC2, S100A4, SDC1, PDLIM1, SSR1, SLC16A3, C19orf33, PPIF, KMT5A, NR2F6, DLL1, NGFR, BSPRY, MCM3, PMEPA1, CNN1, ENSA, STARD10, UBXN1, SYNCRIP, DSC3, GYPC, CD151, CCL2, CERS4, GFAP, LTB4R2, IDH2, MT1E, SLC6A6, LRRFIP1, SLC2A1, PSME2, VMP1, LIF, SCGB3A1, PDIA3, ANKRD36, MUC5B, HNRNPF, PPM1L, SYNM, C16orf89, MICOS10, CIB1, EFEMP1, ARHGEF10L, PLP2, ITGA2, MSMB, PLPP2, CSAD, ZNF503, KDSR, LIPH, EIF5B, ERRFI1, ZNF22, RCAN1, ENO1, THSD4, SSBP1, GALNT3, FDPS, RASSF10, LIMS2, PDLIM3, MYL6, SACK1A, PRMT1, ZC2HC1A, HSPA4L, OCLN, SLC25A3, TSPAN13, INHBA, VDAC3, CTNNAL1, PROS1, TTC3, LAMA5, GIPC1, PITX1, CAPN8, FOSB, ARRDC2, DGKA, MAF, ATP5PD, RNF168, TGM2, TUFM, CCND1, PSMA4, EPHB3, CHST9, CAV2, GADD45B, ATP2A2, NAP1L1, CDC25B, NDUFAB1, MGST1, SERPINB4, EPHA4, SHISA5, KRT18, MOB1A, RGS12, TPM3, CD74, MORF4L1, PHB2, EPB41L2, PABPC1, PM20D2, EDN1, SRD5A3, SUSD2, SH3BGRL2, CCT2, IFNGR1, RACK1, PSMA5, ISYNA1, ACTN1, IER2, SYTL1, PTPN13, MIMS2, TUSC1, RNASE1, FUT6, SOCS6, PHF20L1, KPNB1, CREB3L1, POLR2I, CRIM1, LRP1, S100B, CEBPD, ZBTB43, KHDRBS1, BMP7, PDCD5, GRTP1, ECE1, CPPED1, RBM8A, NEBL, BEX3, GALNT5, ZFP36L1, CLDN1, LURAP1L, SERPINB3, BZW2, TMEM125, NUPR1, CLDN8, F3, SRGAP1, MT3, TNIP3, ICMT, ZNF750, SDC2, POLE3, TOMM40, NDUFB2, TMPRSS2, CXCL6, HMGN3, GNAI2, CAPS, GMDS, CCT5, YWHAZ, SOX7, DEK, KRT6B, LHFPL6, FBL, MDK, PDK4, CHKA, PFDN2, UQCC5, SRSF7, ZG16B, NDUFS3, STC1, FOXN3, SUCLG1, SELENBP1, RALA, COL9A2, HLA-DMB, STXBP6, PPTC7, SNRPF, COL4A2, RGMB, NBL1, AHCY, DYNLL1, FGF2, SRSF3, SNRPG, NPC2, TGFBR3, BCL2L15, ANPEP, GJB2, CCNG2, LPP, EIF3H, AXL, CCAR1, PPP1R12B, KLF4, SDHA, NDUFB4, MYLK, SF1, MYO6, LSM3, SMARCC1, SNX7, KLF10, PGD, CALML3, NOP56, FXR1, CTSC, PDXDC1, TMEM205, C1orf210, ZNF385A, RBM47, GAL, TGFBI, LAMC2, BPIFB1, STOML2, DDIT4L, ATP5F1A, SULT1E1, DCTPP1, TGIF1, HSPA1A, PARM1, CDH3, CKMT1B, POU3F1, CCL28, SLCO2A1, ATOX1, NFKBIA, CADM4, CPEB4, SLC46A3, ATP5IF1, ADH5, BAMBI, APOE, EPS8L1, HP, PKP3, FHOD3, RNF126, LIMA1, NHERF1, GOT1, SELENOW, LPCAT2, CCN2, LYN, TFF3, GSTA4, GK5, CD109, GPI, ASAH1, MYL6B, SPCS3, APOO, ACSL3, TM7SF2, RSL24D1, PTMS, UAP1, COX4I1, PRKAA2, WDR77, EPDR1, EIF3K, IFI27L2, TMPRSS4, HNRNPAB, AKR1C1, LMO7, COL6A2, GAS6, BIRC3, CDH13, EPS8, ADAM28, MB, NME1, ANGPTL2, UQCRH, DUS1L, PDCD4, SEM1, SLC35A3, S100P, TRAF7, SPRY2, PLTP, BCAM, LAD1, ASS1, FBP1, EPHX3, ARID5B, EI24, PTPRZ1, CDC42SE1, ACKR3, ETFA, SSRP1, RASSF8, B2M, CAVIN1, TMSB10, HES4, TOX3, SFRP2, RGCC, ECRG4, DMD, GATM, LAMB3, FLNB, KCTD1, SNAI2, ADRB2, DDAH1, PPDPF, CTTN, SLC25A39, MYL12A, SLBP, SLC5A8, PCSK7, HBEGF, VCAN, EEF1B2, SLC16A9, ANG, JPT1, CISD1, NECTIN4, ACTR2, BGN, MRAS, MT1F, USP31, MARCKSL1, EBPL, MCM7, TMPRSS11D, CYSTM1, LY6E, ZYX, CCDC59, CHP2, ZFAND1, IDI1, ARAP2, RAB27B, SET, ITGA3, SULT2B1, MUC15, TOP2A, ASRGL1, CBX6, SDCBP2, PAWR, MGAT4B, HEY1, SGCE, IGFBP2, AJUBA, SMARCD3, SLC4A11, CCDC88B, FOSL2, AQP1, FDFT1, LMOD1, CCT3, DSTN, POLDIP2, SERPING1, ORMDL2, ARHGEF38, AKR1C2, GALNT6, NDUFA6, TNFRSF12A, FDXR, TSPAN8, SH3KBP1, CBR3, PRELID1, ATP8B1, CMPK1, RSRP1, IKBIP, EID1, ARPC3, ENPP4, MUC5AC, PLPP5, ILK, LOXL4, ST14, GGCT, AKAP13, MEF2C, AKR1B10, TRAP1, GRSF1, MIA2, NDUFS6, RAB13, DEGS1, LUZP1, NTRK3, SRPRA, PCNP, IFITM1, S100A10, ROCK2, TUBA4A, ZNHIT6, EIF3G, FDCSP, TMEM132A, EPHA2, MGST3, ANXA1, TCEAL4, GEM, ADGRG1, ATP5ME, ZFP36, VDAC1, JAG1, SREBF1, ACAT2, COPG1, GCHFR, LGALS7, REEP3, EMB, TAGLN2, ALDH2, EIF4G1, SAA4, IFITM2, MAGT1, CHPT1, SHROOM3, CA2, PLAAT3, SLC12A2, LXN, UQCRC2, CLDN7, S100A9, SH3BGR, GPR160, NOTCH1, RASSF6, ID1, LAPTM4A, PLAC8, NIBAN1, GPC1, FBXO32, NOXO1, EIF3L, TOMM22, TAF1D, CENPX, PDLIM5, TUBA1C, HIGD2A, CKS1B, CLDN11, TMBIM1, UPF1, VCP, ATAD2, ARL1, IFITM3, MT1A, ELOB, LIFR, GFPT1, RAB32, AK2, SOD3, PI3, CCNI, FERMT2, CKS2, TP53AIP1, ICA1, EIF6, SREBF2, FAM162A, PLGRKT, MTSS1, MANSC1, CCDC88C, SYBU, PNRC1, SYT7, GASK1B, AHNAK2, ATP1B3, SELENOS, TMEM165, CLUH, BLVRB, MAZ, GABRP, PPP1R15A, FUT3, HNRNPA3, SUMO2, RIN2, SERPINB5, ANP32B, AP2M1, SMIM31, CHADL, LDHB, SLC1A5, CSF3, COL14A1, HNRNPC, JAG2, COX5B, BARD1, TRIOBP, TIMM13, GTF3C6, CENPW, FZD1, NPM1, SEMA4B, SPINT1, TP73, GM2A, PSMA7, ITM2C, MPZL1, CCN1, NDUFA8, PLS1, SDF2L1, SEPTIN7, EGFLAM, CLDN10, SLC34A2, PALLD, ARHGDIB, TIMM8B, PA2G4, FRMD6, FKBP11, FAM120A, CS, UBAC1, UNC5B, FLOT2, CRYAB, CDH11, DDX24, H2AZ2, PRRX1, LETMD1, PIK3R1, GRAMD2B, PDIA4, PEG10, SNRPD2, PCLAF, UPK1B, ATP5F1C, NDUFS7, PRDX2, RRBP1, CAV1, ESRP1, STEAP3, CAPRIN1, ADGRF1, SYT8, XPC, LTBP4, TGFB1, GJA1, PGAM1, CDC42EP5, GJB3, MZT2A, RNF19A, ANOS1, LDLR, ID2, CBR1, SRSF9, CD82, MDM2, ATP5PO, TRPM4, SVOPL, GALNT7, CARS1, GALNT15, ZBTB7A, PTPRF, PBXIP1, NDUFA9, NR2F2, ASCC3, PROM2, CRABP2, ATP5F1B, EGR2, ARHGAP32, MPDZ, TCEA3, MRFAP1, SULF2, CHCHD10, CHI3L1, ARL2, IMPA2, KCNMB1, SLFN5, SLC39A14, GLUL, LGALS1, MMP10, NET1, FHL2, NOLC1, EIF3D, SHISA2, BOLA3, SLC3A2, TINAGL1, CAVIN2, SLK, CLDN4, CSF1, MYH14, CALD1, GFUS, SEPTIN9, DEGS2, PYCR1, LETM1, COMT, NDN, EIF2S3, VSTM2L, IDH1, KRT19, SNRPE, SNCA, CEACAM6, TSLP, CYB561, CAPG, SLC43A3, ABCA13, SOX10, COL18A1, MBD2, C1orf21, AK1, IGFBP4, ERBB3, EMP3, SMYD4, B3GNT3, LRPPRC, TRMT112, SERPINE2, CCDC80, MDH1, MYO5C, MTHFD1, PFN1, ABHD5, NDUFB5, VDAC2, CCDC3, PERP, DKC1, LBH, EBP, ALDH3A2, AEBP1, FGFBP1, PYURF, CKMT1A, ALDH1A3, PTPN14, WDR1, CAP2, RAB38, IGFBP5, KRT15, PPIC, INSR, SHC1, TCEAL1, ST6GALNAC1, DSP, INAVA, CD55, VIM, CLU, USP10, CCND2, NDUFA12, CD59, SBDS, HES2, SLC38A2, TM9SF3, TOMM7, RBMS3, SUN2, EMP2, CHRM3, INSIG1, ISG20, BAIAP2, ITGBL1, PCNA, CXCL1, SOX15, GOLM1, CCNL1, TMC5, YPEL2, EEIG1, FGF7, SETBP1, H4C3, KANK2, BHLHE40, FXYD3, RTN3, ATP5MC3, IRF6, NXN, SESTD1, NDUFB9, PPP1R1B, DMKN, TIMP3, ZFP36L2, MLEC, BICC1, PODNL1, SYNE1, KLF6, SRM, RAB25, YBX1, UBE2J1, PSMD7, KRT16, TSPAN1, NEXN, HDGF, SRPX2, VSIR, CLTB, ADAMTS1, MIA, NT5DC1, FXYD6, HSPA9, SPRY1, NDUFA1, MTDH, HLA-C, NARS1, SH3BP4, GK, TOMM20, COL8A1, EFEMP2, SH3BGRL, PLEKHS1, COX6A1, CRACR2B, ACTN4, SFRP1, DHFR, FUT2, ZBTB16, LRRC8A, SERPINF1, C1R, AGR3, CHI3L2, PCSK1N, TUBB2A, MARVELD1, VMO1, GBP3, TAX1BP3, NHP2, RBMX, NICOL1, ITPA, RAB10, CEACAM1, JUN, MALL, TMPO, PPP1R9A, VAV3, VPS4B, MCM5, SEMA3C, YAP1, INPP1, DHCR24, ALPL, HOMER2, ACTA2, RIMS1, DBN1, EIF3A, TPI1, UQCR10, RHOC, PROM1, MORF4L2, GLIPR1, TSPO, XBP1, SEL1L3, SLIT2, GART, KRT5, IL34, ATP5F1D, BAG1, PGM2, CLNS1A, CYP24A1, PNN, COL6A1, MSLN, PIP, SMC4, STIM2, LGALS3, TSPAN14, APP, NOP53, PLD3, EEF1G, APOL6, MRTFB, SEC23B, ZDHHC3, SRSF5, NAP1L4, SCPEP1, TPM1, UBB, PTTG1, EZR, YWHAB, TLE1, KRT17, FHL1, NAA50, NUCB2, NTM, SNRPD1, NRARP, BLCAP, MPP7, SEC61A1, GDF15, CRIP1, SERF2, ZFYVE21, MTCH2, TIMP2, KLK10, MYH11, KAZN, TRIM16, HNRNPA1L3, HOMER3, PPP1R14B, DEPP1, GLTP, ECHS1, NOP58, SUPT16H, HSPE1, ANKRD11, IFI6, IFI16, AZGP1, RERG, MXD1, CEBPB, SPARCL1, FAM114A1, PTBP1, PEBP1, RAI14, A2M, JUNB, SMC2, CLTC, TRAM1, SYNGR2, WIF1, ALCAM, FBLN5, PRKAR2B, MED24, GAS1, GOT2, H3-3B, MRC2, CDC42, DYNLT1, KRT7, CLIP1, ARL4C, HNRNPH3, PTTG1IP, CYCS, SAA2, FKBP3, AP1B1, HNRNPA0, PRSS23, CES1, SPNS2, FBXO2, FOLR1, NDUFB3, PRRC2C, FCGBP, SHMT2, ETFB, TUBB, SLC44A4, STARD7, FNDC4, NNMT, FARP1, HNRNPA1, SMAGP, JPT2, ARRDC1, NUAK1, KRT8, SRRT, BTG2, TSPAN4, STK24, ENTREP1, MAP4, NDUFS5, TNC, PLRG1, CXCL17, PPP1R14A, NANS, COL17A1, ARHGAP26, SLC5A1, NDUFAF8, EIF3J, HSPA1B, CTNNBIP1, DNAJC3, CH25H, TMEM208, BAG3, CYC1, MUC20, PPA1, IL6, MUC16, DUSP4, CSE1L, ING2, ELF5, DAPL1, RHBDL2, HLA-DMA, MACROH2A1, FAF1, DHCR7, SC5D, CFB, QSOX1, SERPINB6, IGFBP6, FABP7, NKX2-1, CARHSP1, ADH7, COX7C, CYP2F1, BAX, HCAR2, DUT, ARPC5L, NDRG2, SVIL, FSTL1, LSM12, DGKH, CKB, SYNE2, TNS1, HS3ST1, COX8A, SLC20A1, NDUFV1, LTF, MT1X, FNBP1L, NCOA4, DNAJB4, FN1, COXFA4L3, ATP10B, CRISPLD1, RBM3, PHLDA2, MYL9, TNFAIP2, CXCL14, CORO2A, XRCC6, ERO1A, TKT, ITGB1, EGR3, RPN2, FST, MISP, ADORA2B, SPDEF, TACSTD2, CTNND1, TXNDC17, CDH26, SELENOM, TMA7, TNFAIP3, VWA1, DMBT1, COX20, RDH10, SSPN, CYBA, PMAIP1, SEC22B, MCAM, POLR2A, TRIM29, MVP, SORT1, IL11RA, UCHL3, CLIC1, SLC28A3, SYNJ2, ALDH1B1, PTHLH, RRAGA, KRAS, TF, LTBP2, FBLIM1, EPS8L2, ATP6V0B, SAR1B, FOS, SERPINA3, ATP2C2, GRHL1, PKD2, MT1M, UNC13B, PLEKHA1, SFN, TMSB4X, CST3, ATP5PB, ALDH3A1, SERINC5, CLDN3, EGFR, ITGB4, TACC2, COL9A3, SNAPC1, CTSD, S100A2, SYF2, RAB11FIP1, FAM107A, CD46, DDIT4, PRR4, IL1RN, MXRA7, SPINT2, MAGOH, DNAJB1, NRP1, RASL12, SLC25A6, DTX4, NEDD9, GCLC, ITGA6, HMGA1, BCAP29, CSRP1, FAT2, INTS6, TRIM7, CTSH, IFNAR1, BICDL2, MCM6, TRIM24, SQLE, HID1, GALNT18, TPRG1, MOXD1, LEPROT, SIVA1, ARHGAP23, LYPLA1, CCDC160, MFGE8, DEFB1, AVPI1, HEBP2, CLIC3, CCDC8, POR, PCBD1, RAC1, SERPINB13, HSPA6, HSPB8, PPIA, NCS1, CEACAM5, RBBP8, COL7A1, NFIB, LGALS7B, GAPDH, ALDH7A1, ARHGAP29, TFRC, ACSL1, PRR15L, SEMA3F, WNT10A, MATN2, GPX4, PNPLA2, KSR1, ATP5PF, GSTP1, C12orf75, SPAG1, LSM4, GAREM1, C1QBP, JUND, RHOQ, COX6C, BSG, SIPA1L2, POSTN, KLF5, PLAU, SLC35C1, CP, LAYN, IL19, TCEAL3, EIF4B, EIF3E, DKK3, BOC, ANXA2, FAM3D, ADIRF, NCCRP1, CLK1, PLEKHA4, BACE2, LTB4R, SLC43A2, PPP1CA, PCDH1, SGMS2, COMTD1, GJB5, LRP10, LCN2, FUS, GSTA1, EIF1AX, ANXA6, HS6ST1, GALE, GLYATL2, PEDS1, EGR1, LRIG1, APIP, HSD17B10, SRPK1, CSTA, SLC6A14, CASP3, ITIH5, B4GALT5, TUBA1A, ACTG1, HIF1A, MVD, A4GALT, CLINT1, SDHB, FXYD5, UQCRC1, IRS2, HSD17B2, CAPNS1, ERF, CARMIL1, CTDSPL, TACC1, CSNK1A1, S100A8, CAPZA1, PRKDC, PXDC1, CCDC69, ELN, EIF3M, STATH, G0S2, LAMA1, S100A11, LDHA, EVA1C, XPO1, CERT1, EIF3B, LMNA, EPHX1, GMPPB, SYNPO2, COPB2, KCNK5, MT2A, CASK, LGR6, CLCA2, KYNU, PLS3, CRELD2, TRAK1, DDT, PARP1, CKAP4, SPAST, PABPC4, HSPD1, PCBP2, TXNIP, IL1RAP, KANK4, PSCA, IL1R2, PTN, SERBP1, NUP50, NDUFS8, AQP3, PSMD1, THOC3, LAMA3, EDNRA, MUC4, H2AJ, AKR1C3, PAM, TIMM10, AQP5, SLC38A1, CCT4, RAB4A, KIF13B, TNFRSF10A, C9orf152, PTPRE, NUCKS1, KDR, TSPAN15, PELI1, BCL11A, HRAS, B4GALT1, CAPN13, CA8, HSD11B2, TMPRSS13, HM13, TP53I3, ITPR1, IRAK1, MSRB3, TRIB1, IL17RD, ST3GAL4, SCNN1B, TAGLN, SPINK5, TMEM61, TGM1, ADAM15, ATP12A, H2AZ1, PDGFRL, WWC1, SLC22A17, XRCC5, EFHD2, MESP1, ENPP1, HNMT, COQ9, PRXL2A, MBOAT2, AKR1A1, SMARCA4, GDE1, ARHGAP18, PYCARD, SSBP2, SINHCAF, AURKAIP1, PLAT, LIMCH1, CRACR2A, PLCD3, ABCG1, LSM7, UQCRFS1, ESD, MPZL2, IMPDH2, SMCO4, C3, BASP1, FERMT1, SBSPON, EIF4A2, NFE2L2, CRYBG1, DSG3, BCR, CELF2, CTSB, POLR1D, ZBTB7C, NECTIN1, BNIP3, KRT80, GSPT1, ECI2, ABCC5, KRT14, ITPKC, SPHK1, SERP1, CDCA7, CGN, ITPRIPL2, RBPMS, EDN3, ZBTB20, KRT6A, SUSD4, TCF4, PDHA1, TTLL12, WFDC2, TYMS, S100A16, EIF1, MCL1, ELF3, CTBP2, TSPAN3, EEF2, STK39, FTL, HSPA8, TCERG1, SYTL2, ABCC1, NUDT14, H6PD, EIF5A, IRX4, COX7B, MAD2L1, KCNK6, NFASC, NAALADL2, SLC4A4, ACO2, RDH11, DAZAP1, CAMLG, NPPC, TCIRG1, ATP2A3, ARFGAP3, IGSF3, TRA2B, CCL20, VEGFA, PLCG2, CDK4, SHC4, EIF2A, RAPGEFL1, NOP16, AP1M2, KRT23, SACK1H, KLHL29, DNAJC10, TUBB2B, CALM1, C1S, BMP3, AOPEP, SMTN, GLRX3, PLAAT4, ITGA10, SLIRP, TALDO1, FAU, GRINA, PDLIM4, NRG2, VPS35, RBP1, ACTG2, ATP5MG, UQCR11, MSMO1, CMYA5, METAP2, EIF4A1, RARRES1, PKM, HLA-DQA2, SPRED1, TFDP1, NDUFB1, BTF3, CD200, FMOD, SEC24D, TSHZ2, MRGPRF, COX7A2, EML4, MDFI, TPM2, CTSS, ETS2, ARHGEF40, TGFBR2, SCGB1A1, HNRNPR, CDKN1A, SERPINH1, RNF145, SNCG, HELLS, FGFR3, HLA-DPA1, SLPI, HLA-DPB1, LZTS3, NDUFA13, PTK2B, SOCS3, HERPUD1, PDLIM7, MDH2, SERTAD3, BHLHE41, ST6GAL1, C12orf57, ATP5F1E, CNFN, OSR1, SLC25A4, COPS9, EEF1D, SLC15A2, IGFBP3, RAN, EMILIN1, TCEAL2, TCN1, SMIM22, MPV17L, TSC22D1, ATP5MF, GNE, BBOX1, GMNN, CNMD, UBA52, SIL1, THBS1, DLG3, HSBP1, TC2N, MCM4, FKBP5, PHACTR2, SLC27A6, IL33, RPN1, MAP2K3, FBXW5, TMEM238, TPT1, BEX5, FGGY, PAPSS1, ANKRD36C, OAF, FASN, ALDH1A1, CYBRD1, DNAJC17, SRP54, BMP4, S100A14, KDELR3, IQGAP2, HMGB1, GLRX, SAT1, FLNA, H3-3A, ERLEC1, DST, PODXL, ARPC2, FRMD4B, CNBP, STING1, PRSS22, SRGAP3, PLPP3, PMVK, MAL2, CCNB1IP1, SMPX, VSNL1, TMEM98, TMED3, SOX4, TK1, ILF3, LSP1, C2, SMIM14, MLPH, NUCLEOLIN, PRSS8, NASP, MMP7, CIRBP, TMC4, ELAPOR1, DPYSL2, DDB2, DEPTOR, HCFC1R1, SSR3, PLPP1, PIGR

Column: 41467_2020_16239_MOESM7_ESM.xlsx-29_Fig5b6fS7a-gene
Genes (936): FAU, GPX1, MRTO4, HSPD1, ANKDD1B, CLNK, NDUFB2, ADGRL3, MDM2, UPK1B, ADH7, ZNHIT1, DSG2, COTL1, CTNNBL1, MYC, AK8, RBX1, TMPRSS11E, AKAP13, CACYBP, UNC79, ATP5MC1, MSMO1, DPY30, KRT13, KRT16, DHRS1, SPRR1A, AEBP2, LRPPRC, CRABP2, ABCE1, CD46, HNRNPM, SETD2, C1orf87, CCDC14, SDCBP, DNAH5, SERPINI2, ARHGAP26, KCNH1, CASP7, GIPR, LDLRAD1, ROR1, TIMM17A, C5AR1, DRC2, TSPO, TGFBI, SYAP1, MET, COX6C, CCT5, CEP135, WASF2, WDTC1, OXA1L, ATP5MC3, LAMTOR2, SYTL3, LRRC71, KHDRBS3, BSND, DPYD, DIXDC1, PDE7A, SMARCA2, KCNE1, DCXR, AZIN1, RET, UFC1, FTH1, CD55, ACTG1, CFAP126, ST18, PLOD2, KRT17, DNAH6, C19orf33, CCDC18, TSC22D2, CTSS, BNIP3, FABP5, SERPINE1, ASB14, SH3RF3, NPC1, FBXL13, LRRC10B, RHCG, SCGB1A1, ATP5MK, PPP1CB, RIMS1, ATRAID, OLA1, CRACR2B, WDR49, TGM1, SPRR3, CLDN10, FTSJ3, SLC38A6, FANK1, MROH9, LYPD3, KLF12, ATP5IF1, AGR3, MPDZ, GPATCH4, CFAP263, LOXL4, ADH1C, PAG1, FOXN3, LEF1, SACS, BMPR1B, NUCLEOLIN, UBE2G2, AKAP6, SLC2A1, FOCAD, TTC23L, SERPINB3, AGBL2, THYN1, CEP126, MLF1, GSTA1, DDIT3, TUBB4B, ALDH3B1, ERICH3, CNOT10, DZIP1, KIT, SLC44A4, APOD, JADE3, TECR, KRT5, DKC1, CFAP61, UQCRQ, IL20RB, AHNAK2, SLPI, SUGP2, GNA14, BTG3, EI24, CEP152, CCDC146, KAZN, STRBP, ZNF391, DNAAF1, ST7, SF3B2, PSAT1, RALGPS1, PCSK6, GNPNAT1, CCDC148, GRK3, DYNLRB2, BARD1, ABCA10, RSPH1, HMGA1, NDUFA1, APRT, NUPR1, FBXL17, CDH13, USP43, CIB1, KCNQ5, B4GALT1, ERGIC3, CFAP77, PPM1G, THADA, IFITM2, HNRNPH3, RNF145, CHGB, UPP1, ZHX3, COX5B, FAM13A, PRDX5, LGALS3, CTNND1, KRT7, TINAGL1, NDUFS5, S100A14, KRT6A, PRDX6, GRIK2, PPM1E, BCAS3, CRACR2A, BLVRA, EIF2S1, CLCNKA, PLCE1, SLC37A1, ATP6V1C2, CEP95, TOMM7, CCT6A, NDRG1, ETFB, ST8SIA1, PROX1, SCN9A, DDX39A, MEIS1, SPAG16, SAMD15, ST6GAL1, ATP5ME, HECTD2, POLR2I, SPA17, PCSK5, CSTA, GOLM1, AKAP14, ACTN1, DNAH2, NDUFB10, TNFRSF19, HMGN3, RFX3, CGNL1, NXN, RUNX1, BNIP3L, ANKRD36, CXCL14, CAPS, DALRD3, ITPR2, TTBK2, STX18, HACD4, IQCH, MRTFB, DDX21, ID2, TALDO1, PRICKLE2, CCDC190, COA1, SPIDR, ARL3, MUC15, ATP5MJ, SLC20A1, PACRG, HSPH1, UBE2T, TSPAN2, E2F7, MAML3, MECOM, FHOD3, KRT18, PLCG2, EML6, FAM184A, CIBAR2, LRIG1, DEUP1, SDC2, EVA1C, IGFBP7, BTBD9, IFT57, CHD3, NPM1, CLCNKB, KIAA1328, DNAH10, EYA2, ZSWIM6, INSR, STPG2, GON7, TUBA1A, SCAPER, TCOF1, OSBPL6, PIH1D2, ASAP1, ANXA5, FNDC3B, TMEM190, CRACD, DPY19L1, LZTFL1, SCMH1, SMIM22, ANAPC11, ZNF474, POGLUT3, TSEN2, ERBB4, TUBB, WFDC2, MAP4, DNAAF6, PTGR1, RANBP9, CLHC1, DNAJA1, TSPAN19, UBC, BASP1, C11orf97, TSPAN6, LAMB3, NEK11, COL27A1, STK3, EFCAB6, FRMD5, CARS1, CFAP276, S100A9, ASCL3, GBP3, CADM1, S100A8, ATP7A, GRM7, IFTAP, RGL1, PAPPA, NPC2, SLC6A8, CFAP251, MAP3K13, B2M, QTMAN, KIAA1549, LMNTD1, DENND1B, LGALS7, KRT15, ZNRF2, STC2, TIMCC, ODF2L, TMTC2, KCNH8, ANKUB1, SCGB3A1, CLDND1, LY6D, PHIP, CDK12, SPATA18, ROPN1L, SPRR1B, CCDC17, FAT3, H1-0, LPAR1, CCDC30, RABGGTB, SMAD9, BBS9, ALDH1A3, LOXL2, KLK11, TNS3, POSTN, PSORS1C1, NUCB2, ITGB1, PAK1IP1, ENO2, TMEM14C, VEGFA, DNALI1, TXK, ATF7IP, UQCRH, NUDT1, COX7C, RASSF6, FAM229B, ANXA3, RNF103-CHMP3, POC1A, ATP5F1E, ATP5MG, PPP1R14C, DNAH11, LRGUK, PLEKHA7, SNED1, TRIT1, SPIRE1, PTHLH, HNRNPAB, CYSTM1, CHCHD4, ANKRD28, RIPK4, HNRNPA2B1, CETN2, TMEM232, CBR1, PLK4, ATP5MC2, RP1, CA12, AZGP1, FAM3C, ZNF19, SLC35F3, CCDC33, ADCY5, TRPV4, DCDC1, NEURL1B, EPCAM, PLCL1, TFDP1, NEK10, COX6B1, ZNF273, CFAP221, VWA3B, ARAP2, B4GALT5, HOPX, ARHGAP6, LSG1, C8orf34, S100A11, FOXN4, ADGRV1, CRIP1, CCDC81, ATP5PD, TFCP2L1, HEPACAM2, GDF15, SSH2, P4HA1, REV3L, PLEKHA1, DNAH9, HOATZ, NREP, COL21A1, LHFPL6, LRP8, EBNA1BP2, TXNIP, ACOT13, UCP2, EIF3J, WDR54, DNAH7, ULK4, PIBF1, LRRC59, RCAN2, ARMC2, EFCAB10, CFAP54, GPR137B, DAPK2, PLEKHA5, CA9, MCIDAS, HAS2, FAM110B, LEKR1, HK2, ETHE1, ALDH1A1, ARMH1, TOGARAM2, EFHB, FAM216B, MORN2, DGKI, ADRA1B, IGFBP3, UBXN10, TSHZ2, ZKSCAN1, TSPAN1, BCL2, EFHC2, HSP90AB1, PGF, CD109, IL16, SERPINB7, KIAA2012, ABRACL, MT2A, CCT2, CEP112, IFI27, CCNI, HMGA2, NRCAM, TESMIN, CKMT1A, ERCC1, TUBA4B, MICAL2, LINGO2, DRC10, CFL1, CDH22, IER5, GDA, COL28A1, FRMD6, TTLL9, IL1B, VWA3A, PDE7B, FGFBP1, RTTN, NAA20, SGSM1, SV2B, OPTN, TUBA1B, PAK4, PSENEN, ACACA, COL4A5, GALNT14, ZNF846, LSM7, PTPRG, FER1L5, TCN1, PTGES, NFASC, CFAP53, HIPK2, SHANK2, STK17B, LRRC46, FOXI1, IFT22, EIF1, NBEA, COX7A2, IFITM3, CCNO, ZNF69, BIN3, ALMS1, PDE11A, ATP5F1C, CNTNAP3B, KRT4, GTPBP4, CEP350, DNAH1, APLP2, ELF3, UBASH3B, DEPTOR, ZBTB21, SLC34A2, COX7B, ZFHX2, BMS1, EZR, KPNB1, SLC4A8, NRXN1, STOML3, TPPP3, TP63, TM7SF3, DPCD, NHS, CALM1, MAGI1, KRT6B, ABLIM3, PTPRB, DNAH3, TXN, LPAR3, RBM47, PIK3AP1, XRCC5, CFAP300, CFAP100, BLVRB, CFAP20DC, SPMIP6, TEC, PLAAT2, EIF3K, RIIAD1, ARHGEF11, CCDC88C, DMGDH, KIF24, GSTP1, ANKMY1, DNAH12, TNS4, DKK1, ABTB3, THRB, HSPA5, CCDC12, CLXN, EIF3A, CCL28, XXYLT1, TFPI2, AHCYL2, DUSP5, PAICS, CCDC69, CEP120, IFRD2, TCP1, LMO7, ASPM, IPO7, TNFRSF12A, MAML2, BAIAP2L1, CAPSL, MORN5, ANKRD26, POLR3G, RHOD, HHIP, BTAF1, TAPT1, IRAK3, CFAP43, SQSTM1, EEF1B2, CFAP299, GALNT10, DMD, MANF, APOBEC4, TMEM165, SNRPD2, PGK1, STK33, TTC21B, WDR38, EFNA5, STAP1, ERO1A, SUCLG1, NVL, RCC1, ATOSA, ARHGAP10, POU2AF1, CFAP45, RBPMS, KRT14, ITPRID2, PPM1L, IFT70A, ATP5PF, CIMIP1, AGBL4, JAM3, RSPH4A, RACK1, ALOX15, WDR43, AURKA, MLLT3, VAMP3, PRDX1, USP13, TTC29, YPEL1, CYP4B1, PLXNA2, CCDC60, KRT19, LYN, FAM81B, ITPR1, NDUFA6, CEP85L, GABRB2, CFTR, UBB, TRMT10C, KLHL32, XRRA1, GJB2, CCDC171, LGALS7B, IFT172, INTS13, CCN2, SDR16C5, FBXO34, TNFSF10, DYDC2, ID3, AP2B1, COXFA4L3, PCM1, MAP1A, S100A10, S100P, MCF2L, DDOST, PUS7, CIMAP3, TRA2A, DCBLD2, MAGI3, SMIM35, TEKT2, NR3C2, KCNB2, ARK2N, ZMYND8, DYNC2I1, MNS1, GMDS, CEP295, PPIP5K2, PTPN3, EGLN3, ANO1, CFAP70, PTGS2, EFEMP1, ABCA13, ICA1L, UBL5, BCO2, RIOK3, NFIA, CXCL17, PLEKHG7, ECT2L, SH3GL3, CFAP298, S100A6, SLFN11, CCT4, NOP58, DYNLT1, DRC12, CHN2, SCG2, IK, MUC16, KIAA0825, SLFN13, MKNK2, ANK2, ANO4, COX4I1, TRPC6, ATP5F1A, KNDC1, DIAPH2, MAPK10, KIF11, SLC2A3, CFAP36, CFAP144, SRSF9, CDH4, CTPS1, BCCIP, EHF, ARNT2, SNTN, NOP56, PIGR, FST, STIL, SPHK1, RIBC1, UGCG, HINT1, CLU, UTRN, CACNA2D1, EXTL3, NEK5, NWD1, IGF1R, APOL1, IMMP2L, PLCH1, RAPH1, C22orf15, IFT25, MIPEP, KPNA2, LDLRAD4, RREB1, HDAC1, SPINK5, UBAC1, ARLN, ITIH5, TEX26, MTRR, CEP78, SMC5, APBB2, PDE1C, ARHGEF3, POU2F3, OTUD7B, ACER3, DZIP1L, ZNF106, SAMD4A, SPAG1, NDUFS7, UQCR10, DRC1, NME5, RAI14, ESRRG, SCN3A, DSP, VPS35, ANKRD66, RAD51B, LAP3, SAMD12, ARHGAP29, NEURL1, TUBA1C, ADGRF5, ANXA11, HMGB3, NDUFC1, H2BC11, AKR1B10, KIF27, EIF2AK4, CARMIL1, ADGB, PSCA, ITGA5, SOX5, FILIP1, SLC9C2, TMEM45A, TBC1D31, SPRR2D, KRABD5, IFT122, TMEM156, LDHB, SLC25A5, MTMR12, ELOVL6, OMG, SPACA9, CNNM2, ASAP2, DLEC1, GET1, NBAS, CEP128, HYDIN, RGS7, CDHR3, RSL1D1, CDCP1, TCHH, ACLY, PRKAR1A, AKAP12, NUDC, EGFR, NSMCE1, CRACDL, TMSB4X, ENKUR, NAALADL2, CDC20B, FRMD4A, DYNLL1, LRTOMT, COL8A1, ADM, RALGPS2, CES1, CUEDC1, PIERCE1, CFAP90, PUM2, MAB21L3, USP6NL, SPATA6L, COXFA4, TENM2, ATP6V1B1, UQCC2, TIMP2, BTF3, DSC2

Column: 41467_2020_16239_MOESM7_ESM.xlsx-31_Fig5d-Gene
Genes (168): DNAH10, CEP120, DZIP1L, CDHR3, TOGARAM2, RSPH4A, SYNE1, FBXL13, WDPCP, TTBK2, CSPP1, TTC29, TBC1D30, IQCB1, CIMAP3, NEK1, DYDC2, PPP1R42, DYNLRB2, WDR27, AGO2, DNAI2, ODAD1, ROPN1L, RTTN, CEP152, BBS9, RIBC2, RANBP9, KIAA0319, DNAH12, IFT57, POGLUT3, DNAAF11, LRRC23, AGR3, IFT25, KIF19, DYNLRB1, DNAH2, CEP162, DRC10, RFX3, CFAP52, HYDIN, DNAI3, DRC2, RAB28, DNAI1, DRC3, FOXJ1, PROM1, CFAP61, DYNLL1, EZH2, GLI2, MKS1, TEKT1, ATP6V1D, TMEM216, CENPF, IFT38, CFAP251, IFT172, TUBGCP2, CCDC181, DNALI1, TMEM107, DEUP1, CCDC170, DNAH3, PCNT, RP1, CDK5RAP2, NEK5, CFAP221, ZMYND12, CCDC39, IFT22, CFAP100, IFT52, IFT20, RSPH10B, SPEF2, RABL2B, E2F7, STK36, CPAP, DNAH11, RSPH1, DNAH1, CFAP298, LZTFL1, CFAP73, SYNE2, DRC4, WDR62, POC1A, STIL, ENKUR, CFAP54, CALM1, CEP85, CC2D2A, ZMYND10, CCDC13, DNAI7, SNTN, CFAP157, DNAH6, CFAP91, CCNO, CEP78, DRC8, ARL3, TEKT2, CETN2, CFAP74, CFAP126, SAXO2, CDC20B, RSPH9, DNAH7, DYNLT5, DYNC2I2, DYNLT1, IFT54, DNAH9, DNAAF1, DYNC2H1, KATNIP, DNAI4, MAP9, CFAP46, CCDC14, RPGR, RABL2A, CEP295, CIBAR2, SPAG16, ODAD2, PACRG, FOXN4, AGBL2, SASS6, DNAAF6, CEP290, CEP44, CFAP263, YPEL1, CCDC18, CROCC, DNAH5, IFT70A, SPAG1, BBOF1, DRC7, INTU, BRCA2, LRRC49, IFT88, SPAG17, RFX2, PLK4, BCCIP, MCIDAS, DYNC2I1, MNS1

Column: 41467_2020_16239_MOESM7_ESM.xlsx-32_FigS7b-Gene
Genes (141): USP9X, CEP112, B9D1, SSX2IP, KIAA0586, PPIL6, KIF3A, CEP57L1, FRY, TTC8, TMEM67, E2F5, LCA5, CEP95, KIF3B, TP73, TCHP, KIFAP3, KIF24, HERC2, TCTN1, CDKL1, RANBP1, AHI1, WDR19, GRHL2, ARL13B, SPAST, FBXO31, ODF2, CEP164, DZIP1, PPP4R4, CEP128, TBC1D31, DRC9, BBS7, FAM161A, CPLANE1, ODAD4, CEP250, MAK, CKAP5, KIAA0753, SDCCAG8, MECOM, SPATA7, DISC1, PIBF1, AKAP9, TULP3, TBC1D32, CEP83, IFT74, ANKRD45, EFCAB7, IFT81, SMC1A, CCDC88A, CSTPP1, CROCC2, IFT43, MAPRE3, NPHP1, IFT56, SCLT1, WDR35, TTC28, MYB, ALMS1, DCDC2, TEX9, DYNC2LI1, CNTLN, IFT46, DRC5, SAXO6, TCTN2, ARMC9, DAW1, DNAL1, TTLL5, CEP135, SPAG6, CNTRL, TTC21B, TUBB, CEP89, POC5, KRT6A, IFT140, IFT122, DRC1, CEP350, TEKT3, GLI3, RAPGEF4, CEP170, SPICE1, TACC1, MOK, DNAAF5, CDC14A, DRC11, RSPH3, CCDC66, NEK4, CCDC40, DNAJB13, DCAF1, RPGRIP1L, SFI1, BBIP1, C2CD3, ODF2L, HTT, TAPT1, BBS2, TRAPPC10, CCP110, DNAH14, NPHP4, PCM1, AKT2, TOGARAM1, TRAPPC9, IQCE, RSPH14, EXOC4, NME5, IFT27, TTLL1, NME7, ARL6, MACF1, CHD3, CATIP, CEP41, PKD2, BBS4, TACC2

Column: 41467_2020_16239_MOESM7_ESM.xlsx-34_Fig5g-Gene
Genes (331): WDR27, RABL2B, DNAH12, PROM1, DRC10, HERC2, DNAH6, MAP9, PPP4R4, LRRC49, DNAAF6, CDHR3, DRC9, DNAH1, NEK1, ARL6, CFAP74, NDEL1, IFT25, TRAPPC9, DYNC2LI1, KIAA0586, SAXO1, WDR35, SDCCAG8, SSX2IP, DCTN1, NEDD1, IFT140, MIB1, CETN3, KIZ, DNAI4, SPAG17, PACRG, TTC28, TTC29, C2CD3, IFT20, NPHP1, SPAST, HYDIN, CFAP157, CEP250, PPP4C, CENPF, SEPTIN9, SPEF2, TULP3, CEP112, CEP120, SMC1A, DNAAF11, DAW1, KIF3B, CFAP263, TTC21B, PPIL6, DNAH7, DNAH5, CCP110, TACC2, DYNC2I2, MECOM, NME5, CEP164, CCT3, POC5, CCT8, CKAP5, PPP1R42, EZH2, MYB, SPAG16, ARMC9, CEP350, MKS1, CEP44, DNAAF5, RAB28, SPAG1, TCTN3, FOXJ1, PACSIN2, TEKT1, BBIP1, ODF2, TFDP1, TCP1, APC, CEP41, AKAP9, DNAH3, CIMAP3, CSPP1, CATIP, CIBAR2, WDPCP, CFAP61, DNAI7, TEX9, CEP290, ANKS3, WDR19, ARL2BP, MED4, CFAP221, KATNIP, CDK5RAP2, BBOF1, CFAP251, PKD1, STK36, KIF3A, CEP63, DNALI1, KIAA0319, SAXO6, DYNLT5, BBS9, CEP95, DYNLT1, TBC1D31, FRY, TCTN1, ALMS1, CFAP52, RABL2A, CCT5, ODF2L, KIF2A, PCM1, PIH1D1, DNAH2, IQCE, CROCC2, BBS4, CALM1, MNS1, BBS2, POC1B, ODAD2, RANBP9, LRRC23, KIF19, CCDC14, CEP135, DNAH10, FAM161A, DNAAF2, DYNLRB1, IFT54, CCDC170, ANKS6, IQCB1, SYNE2, LCA5, AGR3, DNAH11, RFX2, CFAP46, FBXL13, B9D1, SPATA7, TP73, CCDC66, DNAI1, TUBGCP3, CEP89, RSPH3, ROPN1L, GNAS, USP9X, CETN2, TUBGCP2, TTLL5, IFT88, CEP104, RSPH10B, PIBF1, AKT2, CDKL1, CNTRL, ODAD1, IFT57, MAPRE3, TCHP, CCDC39, MOK, DCDC2, SCLT1, TUBGCP5, ITGB1, SYNE1, TEKT2, SAXO2, B9D2, EFCAB7, DNAI2, TTLL1, DRC8, CDC14A, ODAD4, DYNC2I1, CATSPER2, SFI1, DYNLL1, RP1, DRC11, CFAP73, ATP6V1D, TMEM138, RANBP1, IFT43, NDE1, INTU, CEP162, FBXO31, TCTN2, RIBC2, AHI1, CAMK2G, DZIP1, CCT2, ZMYND10, CEP83, BBS7, CHD3, TMEM216, CEP170, IFT81, CC2D2A, RTTN, BCCIP, IFT22, GLI3, ZMYND12, EXOC4, CFAP54, CCDC13, RSPH4A, IFT172, DRC5, DNAL1, SUFU, IFT46, IFT38, RAB8A, DNAI3, NEK4, E2F7, DNAJB13, KIFAP3, NPHP4, PCNT, SEPTIN7, IFT52, IFT70A, ANKRD45, RPGRIP1L, DYNLL2, NME7, TUBB, DRC7, GLOD4, DNAH14, MAP1LC3B, CCDC40, SPICE1, SPAG6, MAK, DRC4, IFT27, DRC1, LZTFL1, ATG5, CEP295, TTC8, GSN, NEK5, CCDC181, IFT56, IFT74, TOPORS, PKD2, DYNC2H1, AGO2, DNAAF1, TAPT1, STIL, TBC1D32, CFAP91, DYDC2, AGBL2, CCDC18, CILK1, PPP2R1A, ENKUR, ARL3, CEP192, CROCC, CFAP100, GRHL2, KRT6A, DISC1, HTT, CEP128, TRAPPC10, RSPH14, CEP57L1, DRC3, RFX3, NIN, RSPH1, TMEM67, RPGR, RAB11A, DZIP1L, TMEM107, MACF1, SNAP29, DYNLRB2, CFAP126, RSPH9, PIK3R4, HOOK3, ARL13B, DNAH9, DRC2, IFT122, TTBK2
